Source: Rummagene, which extracts columns of genes from supplementary tables. Genes are given as human symbols even where the study used another organism, and not in the table's order.

Genes (8): IL6, MMP2, IL10, IL18, FCGR2A, PTGS2, IL4, IL1A
Column: IJD2017-1914073.nxml--Med

Paper: PMC5424192
